Paper: PMC7713665
Source: Rummagene, which extracts columns of genes from supplementary tables. Genes are given as human symbols even where the study used another organism, and not in the table's order.

Column: fonc-10-553399.nxml--ID
Caption: and neck squamous cell carcinoma, hepatocellular carcinoma, lung adenocarcinoma, and skin cutaneous melanoma ( **Table 5**)  Correlation Analysis of Candidate Factors and CD8+ T cellsIRF1PSMB9TAP1ETV7PSMB10PSMB8PSEM2FBOX6
Genes (8): ETV7, FBXO6, IRF1, PSMB10, PSMB8, PSMB9, PSME2, TAP1

Column: fonc-10-553399.nxml--Gene
Genes (6): ETV7, IRF1, PSMB10, PSMB8, PSMB9, TAP1
